Paper: PMC10711040
Source: Rummagene, which extracts columns of genes from supplementary tables. Genes are given as human symbols even where the study used another organism, and not in the table's order.

Column: 41392_2023_Article_1720.nxml--E3s
Caption: the epigenetic regulation of ferroptosis by ubiquitination, phosphorylation, and acetylation in liver diseases (Table **10**)  Epigenetic and posttranslational modification of ferroptosis in liver diseasesSLC7A11TFRCELAVL1ZFP36p53CypDGPX4Nrf2
Genes (12): FBXW7, TRIM7, TRIM69, BAP1, SYVN1, RNF139, MDM2, TRIM6, RNF182, NEDD4L, OTUB1, TRPM2

Column: 41392_2023_Article_1720.nxml--Targets
Genes (6): ZFP36, GPX4, SLC7A11, TFRC, ELAVL1, PPIF

Column: 41392_2023_Article_1720.nxml--Reader
Genes (6): YTHDF2, YTHDF1, YTHDC2, IGF2BP1, IGF2BP2, IGF2BP3
